Paper: PMC11807089
Gene lists read by software from the paper's tables and supplementary files (Rummagene). Names were converted to human gene symbols, whatever the organism studied; row order is not kept.

Column: 42003_2025_7622_MOESM3_ESM.xlsx-Table_2-Gene_Symbol
Genes (635): CHPF2 IDH2 DDOST CHST9 GCSH CYP2S1 MTERF3 POLR1F MDH2 LSS HSD17B8 IMPDH1 CYP24A1 GLUL AK9 ALG10 NDUFC2-KCTD14 PIGW TIMM8B LPIN2 PMVK POLR1H PHGDH PIGU GUK1 ACO1 AGPAT5 RPS6KL1 DGAT2 CEP57 PI4KA NME7 POLR1C BPNT2 NDUFA8 HMOX1 SFXN2 PANK4 CEPT1 MTMR3 UQCRC2 COX6A1 PDHX KLHL8 POMGNT2 ENO1 OSBPL2 CGREF1 COX11 ACSM3 COX8A ALG13 DGKZ ENPP1 PLCH1 ACAT2 LPIN1 COMMD1 SPR LACTB2 UGT2B28 ENO4 GART FH ACADM AK7 AFMID G6PD FAM174A PRPS1 MTHFD1 PSPH POLA2 TMEM186 ETNPPL OXSM GPLD1 IFRD2 COQ8B AGL SLC43A2 UQCRB ACSS3 HNRNPAB MAN1A1 TTLL1 POLE3 FPGT PCCB ALAD PIGF MAT1A RPN2 SPTLC3 OCRL KYAT1 FRAS1 PLA2G4C KYNU EPHX2 GYG2 CKM PGK1 HAL PYGL FIG4 PHOSPHO2 EGFL7 MGAT2 CILP2 SHMT1 NDUFA3 HYKK BLZF1 DLAT SLC26A1 ACSM1 ECHDC2 NAPRT LRFN4 BTD RRM2B ITPA HAAO ZNF37A ROMO1 CYP1A1 ANKRD46 PGAM1 ALDOC PLD3 NDUFV3 ATP5PB ATP6V0A2 AUH PGD NAT1 LGALS1 ATP6AP1 DOLK UQCR10 PTGES2 GNPDA1 ALAS1 CYB561A3 ASNS GSTZ1 ALDOA CYP27A1 CRLS1 ENTPD7 LTA4H PI4K2B PANK3 NT5C3A PLCD1 GALNT10 AGXT TALDO1 ISYNA1 ACSS1 ATP5F1E MTMR1 ALDH3A2 PAICS UQCRH PCK1 POLD4 GATB UGDH B4GALNT3 ACACA KDSR XYLB TRAK2 ACAD8 CSAD ECHS1 P4HA2 DHFR2 RFK POLD3 UGT2B7 CSGALNACT1 LPCAT2 UAP1L1 DGUOK C1GALT1C1 GALNT4 NDUFS7 FAM219B DHRS3 SON ACADSB THTPA CPOX UGT1A1 ACOT8 RNF115 PLEKHA6 DEDD2 ACSL4 AZIN2 ARSB ATP6V1C1 CHAC2 AKR1D1 ATP5ME PMM1 HADHA ADH6 POLR3GL TMCO6 POLR3F GMDS PFAS FUT2 DGKE TAT BHMT POLE2 ADPGK PLA2G2A GPI CDS1 ALOX12 PC INPP5J PIGQ A4GALT TYMS XYLT2 GGT1 NDUFV1 ALG5 ZNF142 SPHK2 COX6B1 PCBP4 RRM1 ZNF710 DLD PYY PPAT PNP COX4I1 B3GAT3 BCKDHA ACP1 PGS1 SLC38A7 NDUFB4 TM7SF2 CDS2 SNX21 SEPHS2 OSTF1 ARG2 ST3GAL3 MOGAT3 EHHADH PMM2 DOP1A G6PC1 PHYKPL TZMP1 NDUFB3 SLC9B2 CHST10 HGD DHRS4L2 ETNK1 AK4 ACAT1 NADK2 P4HA1 C2CD2L GALNT1 PGLS PCYT1B ZSCAN25 GLB1 UROS SPHK1 ATP5F1A NMRK1 ACADVL AKR1A1 IPMK UGT2A3 UCK1 QPRT DDC SERGEF ZNF623 COASY IMPDH2 PMEL NDUFA13 NELFCD NPIPB11 HK1 ADI1 NCAPH2 LAMA3 MMAB HPD PANK1 POLR3C CBS GANC APRT AHCYL1 ALDH2 PYCR3 POLR2L GNPDA2 FKRP NSDHL HYAL2 PRIM2 CRELD2 SHMT2 GAPDH CHDH PEMT NPIPB6 SH3YL1 SHLD2 NDUFB6 MAOB AMD1 EARS2 DENND11 EMILIN2 DGKG MOCS2 ATP6V0D1 ST6GALNAC6 GPT2 CHSY1 PIH1D2 ADA MAN1A2 GAA MTMR6 QDPR POLG SMPD4 POLR3G MTMR4 GDI1 HEXB H6PD ATIC ADH4 GALNT2 GCLC GYS1 ODC1 GCLM OTC DTYMK SC5D RIMKLA DPM1 OAT PNPO GALE UQCRC1 RHBDF2 FAM149B1 MGAT4B POLR2D GAL3ST1 PTGDS IDH3A CYP2J2 DCTPP1 DUT UGT2B4 NDUFS4 MVP PIK3C3 LPCAT4 ASS1 MCCC1 GFUS ALDH1A1 FHIP1A NANP ADSS1 ENO2 GLYCTK MTHFR PGM2 DNMT1 HMGCR GBA1 FUT4 ACSS2 SH2D4A CTPS1 ABTB1 GK HMGCL GCNT1 ABAT SLC33A1 ACSL3 CYP19A1 AADAT PLAAT3 IDH1 HGSNAT MZT2A POLR2A WDR7 ZNF512B BLVRB UPRT PAGE2B PRIM1 POLR2J2 FPGS PCK2 CERS2 TMEM120A DPM3 PLCB1 PAFAH2 PYCR1 B4GALT1 HPCAL1 CDK5RAP3 TKT GFPT2 NAGK NDUFA10 ALDH5A1 B4GALT5 MAT2B NAA15 FUT6 UROD GBA2 AOC2 PAFAH1B1 LIAS PNPLA2 ALDH6A1 OSGIN1 PIK3C2B IVD YJEFN3 DGKK B4GALT3 MTAP POLR1A POLD2 MZT2B FLAD1 TPI1 SENP1 GALK1 ADSL ATP5F1B PCYT1A MCMBP PFKL TK1 UAP1 NDUFS8 DNMT3A PISD NDUFA1 MSMO1 IKZF5 CES1 COX7C COX5B MAN2A1 AOC3 PLCH2 REV3L GBE1 ATP6V1D CYP2B6 QRSL1 POLR1B PIGB CCPG1 SACM1L LPCAT1 FUT1 PIP5K1A ACO2 SUCLG2 TST CRYL1 ATP6V1F GUF1 FAHD1 ACP2 PIGM CERS6 NDUFB7 HPRT1 SAT1 HLCS UGT2B10 POLR3H MOCS1 BDH1 ACOX2 GFPT1 ACOX1 PPOX PGP AGPAT2 ALG2 COQ2 NME4 RXYLT1 DCXR POLR3B PIK3C2A EXT1 GOT1 PLD1 NME1 ZBTB25 RRM2 INPP5A POLA1 CTH NPIPB4 COX6C OSBPL10 ATP5MC2 MCCC2 C1QTNF3 ADSS2 FUT8 UMPS POLR3D ACADS CYP4F3 ALDH1B1 PTS ATP6V0E2 LOC101929773 HSD17B2 HSD17B10 NDUFB8 DCBLD2 POLR1D PTDSS1 HKDC1 PIGL NME2 GCNT2 EXTL2 SEPHS1 MTHFS KHK MVK COX6B2 UGT2B11 POLR2B RPIA AHCY CHKA C17orf67 CYP1A2 B4GALT6 ALDH7A1 ALG1 GOT2 FDFT1 SGPL1 ASCC2 PCYT2 PRPS2 NDUFB2 AGMAT B4GALNT4 VPS13B ALG8 PIGS C16orf46 NRTN AKR1C3 NPIPB9 HSD17B4 ACLY GMPPB CHPF B3GALT6 NDUFB11 LCLAT1 NDUFA7 SDHA DOK4 IDO1 SRM IDH3G PCCA LIPG SPRYD4 ADO MCAT DHCR24 MTHFD2 MPST ALDH4A1 NAGS GGT7 MINPP1 PDXP MAOA PLD2 ACOX3 HSD3B7 NDUFB5 MCEE DHFR PYGB MAT2A PIGT POLE POLR3A PIGA ST6GAL1 UGCG
